Paper: PMC12719680
Source: Rummagene, which extracts columns of genes from supplementary tables. Genes are given as human symbols even where the study used another organism, and not in the table's order.

Column: mmc10.docx-0-Upstream_Regulator
Genes (13): KLRK1 EBF4 NFAT5 TBX21 TCF7 IL18 IL15 FOXP3 IL2 CUL5 STAT3 IL21 ETS1
